Source: Rummagene, which extracts columns of genes from supplementary tables. Genes are given as human symbols even where the study used another organism, and not in the table's order.

Genes (333): AAAS AGFG2 ALS2CL ANLN APLF ARHGAP11B ARHGAP19 ARHGEF39 ARPIN ASF1B ASPM ATAD2 ATAD5 ATF7IP2 AUNIP AURKA AURKB BARD1 BIRC5 BLM BRCA1 BRCA2 BRIP1 BUB1 BUB1B C18orf54 C1orf159 C2orf69 CCDC14 CCDC18 CCDC34 CCDC77 CCL15 CCNA2 CCNB1 CCNB2 CCNE1 CCSAP CDC20 CDC25B CDC25C CDC45 CDCA2 CDCA3 CDCA5 CDCA8 CDK1 CDK5RAP2 CDT1 CENPA CENPE CENPF CENPH CENPI CENPK CENPM CENPN CENPQ CENPU CENPW CEP128 CEP152 CEP192 CEP295 CEP55 CHAF1A CHEK1 CHEK2 CHTF18 CIP2A CIT CKAP2 CKAP2L CKAP5 CKS1B CKS2 CLSPN COL9A2 CP DBF4 DDIAS DDX11 DDX20 DEPDC1B DIAPH3 DLGAP5 DNMT1 DSCC1 DSN1 DTL E2F1 E2F2 E2F7 E2F8 ECT2 EFCAB11 EFCAB3 EME1 ERCC6L ERI1 ESCO2 ESPL1 EXO1 EXOSC8 FAM111A FANCA FANCB FANCD2 FANCI FANCM FIGNL1 FIRRM FOXM1 G2E3 GAS2L3 GEN1 GINS2 GINS4 GMNN GPNMB GSTCD GTSE1 H1-5 H2AZ1 H2BC14 H3C11 H3C15 HASPIN HAT1 HAUS3 HAUS6 HAUS8 HELLS HJURP HMGB2 HMMR HROB INCENP INSIG1 IQGAP3 KIF11 KIF14 KIF15 KIF18A KIF18B KIF20A KIF20B KIF22 KIF23 KIF24 KIF2C KIF4B KIFC1 KNG1 KNL1 KNSTRN KNTC1 KPNA2 L3MBTL2 LIG1 LIN54 LIN9 LMNB1 LSM2 MAD2L1 MAGEC1 MAP3K20 MASTL MCM10 MCM3 MCM4 MCM5 MCM6 MCM8 MCPH1 MDC1 MELK MIS18A MIS18BP1 MKI67 MMS22L MNS1 MTBP MTCL1 MTFR2 MYBL1 MYBL2 NAV2 NCAPD2 NCAPD3 NCAPG NCAPG2 NCAPH NDC1 NDC80 NEIL3 NEK2 NEMP1 NSD2 NSL1 NUDCD1 NUF2 NUP107 NUP133 NUP37 NUP85 NUP93 NUSAP1 OIP5 ORC1 OXNAD1 PALB2 PARPBP PASK PCNT PFKP PIF1 PIMREG PITPNM3 PKMYT1 PKN3 PLIN4 PLK1 PMF1 PMVK PNMA5 POC1A POLA1 POLA2 POLE POLE2 POLE3 POLQ PRC1 PRIM2 PROB1 PRR11 PSAT1 PSRC1 PTPN7 PTTG1 RACGAP1 RAD18 RAD51 RAD51AP1 RAD54B RAD54L RANGAP1 RBBP8 RBL1 RECQL4 RFC3 RFC4 RFC5 RFWD3 RNASEH2C ROBO3 RORC RPA2 RRM1 RRM2 RTEL1 RTKN2 RTTN SACK1D SAE1 SAPCD2 SASS6 SEMA3B SGO1 SGO2 SHCBP1 SKA1 SKA3 SLC14A1 SLC25A10 SLFN13 SMC2 SMC4 SNRNP25 SPAG5 SPATA24 SPC24 SPC25 SPDL1 SPON2 STARD4 STIL STMN1 SUV39H1 SUV39H2 SYNE2 TACC3 TAF5 TBC1D31 TCF19 TDP2 TEDC1 TEDC2 TENT5B TERF1 THBS2 TICRR TIMELESS TINF2 TK1 TMEM237 TMPO TOP2A TOPBP1 TPX2 TRAIP TRIM62 TRIM63 TRIP13 TROAP TST TTF2 TTK TTLL4 TUBB6 UBE2C UBE2T UHRF1 UNG USP14 VRK1 WDR62 WDR90 XPO1 ZGRF1 ZNF367 ZWILCH
Column: elife-26876-supp2.xlsx-upregulated_in_Lin37---Unnamed_4
Caption: which led to the identification of 387 significantly up- and 76 significantly down-regulated genes (**Supplementary file 2**)  Transcriptome analysis of quiescent Lin37+/+ vs. Lin37−/− cells revel differentially expressed genes

Genes (55): ABCA12 ABCA9 ADGRB3 ALDH1A1 ASPN CCDC144A CD84 CECR2 CEMIP CNTN4 COL25A1 CPA6 CSN3 CTNND1 CYP26B1 DPP10 EPHA5 GABRA2 GDAP1 GDF5 GNG2 GRIA2 GRIN3A HOOK1 HS6ST1 HSD3B1 KHDRBS2 LIN37 MARCKSL1 MUC4 NFIA NPNT NRXN3 OGN PCDH15 PKIB PLB1 PLPP1 PPM1L PTPRD RGL1 SELP SEMA3C SLAMF6 SLC35F1 SLC9B2 SLIT2 SNTG1 SPAG16 TCP11L2 TGFB3 TMEM150A TTN ZNF280D ZNF804A
Column: elife-26876-supp2.xlsx-downregulated_in_Lin37---Unnamed_4

Paper: PMC5602299
